Gene lists read by software from the paper's tables and supplementary files (Rummagene). Names were converted to human gene symbols, whatever the organism studied; row order is not kept.

Genes (186): HYAL1, CLVS2, SH3GL2, BCL10, HEXB, TRIM23, GNPTG, LAMP1, ENTPD4, CLTC, ARF1, CTSH, PSAPL1, CTSZ, MANBA, SLC17A5, CHMP7, AP1S3, IFI30, ARSA, AP3B2, SPACA3, PPT2, ATP6V0A1, USP6, SUMF1, NAGPA, GALC, GGA1, LGMN, LAPTM4A, LRP2, GGA2, CLTB, CHMP5, VAMP7, MCOLN1, DNM2, GBA1, IDUA, AP3M2, CD164, CXCR2, USP5, ARSG, CHMP4B, PLA2G15, AP1G1, CLVS1, CTSO, AP3S2, CORO1A, ATP6V0D2, NAGLU, CTNS, CTSL, CLN5, LAMP3, SFTPD, AP3B1, CTSF, ARRB1, NPC1, RAMP3, ANKRD27, IDS, RAB14, ATP6V0B, ACR, AP1S2, CTSB, CD63, KCNE2, ATP6V1H, LIPA, AZU1, HGS, MPO, PPT1, CTSS, HLA-DOB, DNAJC6, RAB7A, ABCA2, HSPA8, CHMP2B, VAMP4, AP1M1, CHMP2A, DNASE2B, STS, TOM1L1, CLTCL1, ARSB, VAMP2, ASAH1, CTSD, CTSK, ADRB2, ATP6V0D1, CHMP4A, HYAL2, CLN3, USP4, KCNE1, NPC2, CTSG, GNS, NEU1, ACP5, GGA3, GUSB, CHMP1B, LAPTM5, HPS1, CHMP4C, GAA, ATP6AP1, LAPTM4B, CHMP3, AP1G2, CHMP6, SMPD1, TYR, AP1S1, BLOC1S1, RAB9A, FUCA1, AP3M1, NAPSA, PSAP, VPS45, AP1B1, VAMP8, KNL1, ATP6V0A4, CLTA, CTSE, HEXA, TCIRG1, AP3S1, USE1, SLC11A1, ATP6V0A2, M6PR, CTSW, ACP2, TXNDC5, ATP6V0C, AP1M2, ABCB9, SLC11A2, NAGA, GALNS, CTSC, CTSA, SCARB2, MFSD8, CD68, HLA-DRA, CTSV, MYO7A, AP3D1, GLB1, MAN2B1, TSPAN8, TIAL1, LAMP2, NEU4, SORT1, CHMP1A, ATP10B, CYLC1, DNASE2, SGSH, AGA, HGSNAT, HPS4, TPP1, SRGN, GLA, TOM1, RAMP2, IGF2R, GNPTAB, GM2A
Column: Table_1.xlsx-Sheet1-name

Genes (191): ABCB9, MAN2B1, CHMP2B, USP5, CHMP4A, SLC17A5, TPP1, NPC2, AP3M1, AP3B1, DNASE2B, ATP6V0D1, CTSB, ARSB, CTNS, LIPA, APP, HYAL1, AP1S3, AP1B1, ATP6V0C, USE1, ACR, CLN5, AP3D1, USP4, GGA3, ARSA, SFTPD, CTSF, CLTB, CTSO, AP3S2, VAMP4, ADRB2, CLN3, GM2A, ACP5, ATP6V0A2, M6PR, ENTPD4, AP3M2, HGS, VPS45, CLVS2, IFI30, ABCA2, CTSK, GUSB, RAB14, GLA, HPS1, MFSD8, MPO, CYLC1, SORT1, SPACA3, GAA, GGA2, TSPAN8, AP3S1, VAMP7, TOM1, AP1S1, CXCR2, CORO1A, STS, CTSL, CD63, SUMF1, CHMP5, RAB9A, AZU1, AP1M2, LAMP2, AP4S1, AP4M1, ATP6V0A4, CD68, NAPSA, MCOLN1, CTSG, CTSA, IGF2R, KCNE2, LGMN, HYAL2, HEXB, ARSG, GGA1, HGSNAT, CLTC, ARF1, HLA-DOB, ANKRD27, CHMP4B, LAMP3, PSAPL1, DNAJC6, RAMP3, BCL10, CHMP4C, AP4E1, CTSD, AP4B1, CHMP6, CHMP1A, LAPTM5, CLVS1, ASAH1, DNASE2, GBA1, SGSH, PLA2G15, LRP2, PSAP, TYR, NPC1, SLC11A2, FUCA1, ATP6V1H, BLOC1S1, CLTCL1, TXNDC5, CHMP2A, SMPD1, VAMP2, ATP6V0B, NEU1, GNPTG, LAMP1, TOM1L1, DNM2, AGA, MYO7A, CTSC, SLC11A1, GALC, HPS4, NAGA, USP6, ATP6V0D2, MANBA, GNS, CHMP3, CTSS, LAPTM4A, AP1M1, HEXA, HSPA8, CHMP1B, ACP2, NAGPA, SRGN, NAGLU, PPT2, CTSH, LAPTM4B, AP1S2, CTSV, VAMP8, CTSE, CTSZ, TCIRG1, NEU4, HLA-DRA, ATP10B, ATP6V0A1, CHMP7, GNPTAB, AP3B2, KNL1, RAMP2, SH3GL2, IDS, SCARB2, ARRB1, KCNE1, GLB1, PPT1, AP1G1, CD164, AP1G2, CLTA, IDUA, GALNS, TIAL1, TRIM23, RAB7A, CTSW, ATP6AP1
Column: Table_1.xlsx-Sheet2-name

Genes (6): MYO1F, MPO, HPGDS, GAPDH, PILRA, LILRA2
Column: DataSheet_1.docx-0-Genes

Paper: PMC11117069
